Paper: PMC11319955
Gene lists read by software from the paper's tables and supplementary files (Rummagene). Names were converted to human gene symbols, whatever the organism studied; row order is not kept.

Column: tcr-13-07-3854.nxml-Table_1-Gene_name
Genes (15): APC CDH1 CYP1A1 EGFR HK2 KRAS LDHA MUC1 PIK3CA PTEN PTGS2 SIRT1 SLC2A1 SLC7A5 VEGFA
